Paper: PMC9855367
Source: Rummagene, which extracts columns of genes from supplementary tables. Genes are given as human symbols even where the study used another organism, and not in the table's order.

Column: biomolecules-13-00061.nxml--Enzyme
Caption: pediatric malignancies, including acute leukemias, lymphomas, neuroblastoma, gliomas, soft tissue sarcomas and kidney tumors (**Table 2**)  Targeted epigenetic interventions in hematological malignancies and solid tumors (see references in the text)DNMT1,3TET1,2p300, CBPMOF (MYST1)HBO (MYST2)TIP60GCN5PCAFHDAC 1-11SIRT1SIRT2SIRT3SIRT4SIRT5SIRT6SIRT7EZH2G9a (EHMT2)NSD1SUV39H1DOT1LPRMT1PRMT5PRMT6LSD1 (KDM1A)KDM3A (JHDM2A)KDM3C (JMJD1C)KDM4A (JMJD2A)KDM4B (JMJD2B)KDM5A (JARID1A)KDM5B (JARID1B)KDM6A (UTX)KDM6B (JMJD3)JMJD6
Genes (18): DOT1L SIRT2 SIRT4 SIRT7 SIRT6 PRMT1 PRMT5 KAT2B SIRT1 SIRT3 KAT2A SIRT5 PRMT6 SUV39H1 KAT5 JMJD6 EZH2 NSD1
